Paper: PMC7041913
Source: Rummagene, which extracts columns of genes from supplementary tables. Genes are given as human symbols even where the study used another organism, and not in the table's order.

Column: v1.xml-Table_1-Class
Genes (14): HDAC10 HDAC2 HDAC3 HDAC5 HDAC7 HDAC8 HDAC9 SIRT2 SIRT3 SIRT4 SIRT5 SIRT6 SIRT7 ST6GALNAC4
